Source: Rummagene, which extracts columns of genes from supplementary tables. Genes are given as human symbols even where the study used another organism, and not in the table's order.

Genes (989): DAZAP2, CBX6, SNRPB, ZBTB4, MSRB1, SLK, HSD3B7, BHLHE40, RPRD1A, C10orf88, EIF3J, CTSZ, SGK1, ZFYVE1, NFKB1, NAAA, FZD4, KPNA1, PSMD11, GOLGA2, SPATA20, FBXL7, DDX55, TPM1, CHRNA5, CMTM4, MFAP3, SPTSSA, THBS1, DNAAF2, DHX15, ETF1, SLC25A28, GALNT1, FBXW4, USPL1, ZBTB22, RAB29, MAN2A2, CNOT4, GPANK1, AZGP1, NAMPT, SLC67A1, CERK, PHLDA2, PINK1, CYBRD1, GSTT1, SENP5, APAF1, TTYH2, FLVCR2, LTN1, PIGB, H2AC25, MLYCD, SLC2A8, CIPC, PIGA, ACAD8, ARHGDIB, EML2, RIOK2, GGPS1, HMGB1, FAM53B, PAK1, IFI27L2, GLRX5, DLG5, RIT1, CMAS, MAPK1IP1L, ELOA, NSF, ATG12, ACADSB, SFXN1, RAP1B, GNB1, KCTD9, SESTD1, SLITRK6, LIMK2, CARD10, CTSL, LAPTM4B, KLHL9, NUP42, SYNGR2, INTS5, PALM2AKAP2, TMPO, ZNF45, HOXD13, CDH19, PCCB, RWDD2B, GPR137B, STK32A, RABEP2, UBQLN2, TTPAL, MECOM, B4GALT6, IL17RC, MYCBP, ZNF267, JADE3, ATAD3A, HOMER1, H2AC12, TRAPPC6B, MOV10, SNAI2, NR1H2, PDLIM2, DDX39A, RAD51, RAB26, VPS33A, ACTA2, NFATC3, SP110, CIRBP, MCL1, CYB5R2, FOXN3, ME2, MICAL1, NPAS1, TLE3, ST6GAL1, ANO3, TPCN2, SRD5A1, CHERP, DONSON, HEY1, SDCBP, AKR1B10, SLC7A5, DKC1, CDKN1A, CD74, RRAS2, OIP5, PTOV1, KYNU, CCNE2, PIGW, BBX, RNF38, LAMP2, FLRT3, ROCK2, HACL2, MMUT, SLC20A1, ATAD1, STX3, ARHGAP18, SYPL1, ARFIP1, MON1B, MAP4K2, CAND1, IPPK, RMC1, FPGS, PDK3, GOT1, SPATA2, RAVER1, SNTB1, PLSCR4, G3BP1, MAPKAPK3, ADD3, SLC22A23, MOB3B, SRSF10, ACADM, SNX16, MMP1, ST3GAL1, SLC25A4, CAPN3, ID2, LEPROTL1, ZNF12, KLHL27, DDIT4, TSPAN10, RPS6KA5, RNF121, NUP62, ZNF266, MAML1, BAZ1A, DCP2, MOB3C, ZNF35, HECA, LIMS1, IER3, TMEM60, ACP2, H1-0, TRIP11, CRYAB, PLCD4, ITGB1BP1, CAV2, TXNRD2, PROSER1, B4GALT3, MKRN1, ITGA5, CASP7, CMTM6, TSPAN14, HARS1, ZNF426, GSTK1, ABCE1, RAB8B, RCL1, SRP68, TRIM23, BCHE, ANTXR2, TGFBI, ZFP36L2, NAV2, MYC, TSPAN6, UGCG, DVL3, CCNG1, MRPL35, OSER1, PMP2, RHOG, CAST, ITPRID2, SH3RF2, MDC1, SLC25A15, MMP3, ASAH1, ARID3A, MCEE, CCM2, ARPC1A, OPA1, NUDT16L1, NMRK1, CAPN1, FUCA1, FTSJ1, MRPS6, TMEM131, ZNF655, UBE2V2, ANKS1A, CCDC106, FYCO1, ARHGEF9, SLC5A6, ABHD2, ZDHHC8, NPDC1, POM121, BDH2, SYTL2, MARK3, BDH1, NAP1L1, PCK2, CBY1, NECTIN3, PLEKHA3, DENR, MAFF, FCHO2, P3H1, PER2, SWT1, ORC6, ARHGEF3, THAP6, EFHC1, SLC17A5, AK2, CUTC, ATP6V1D, ATF4, NR4A2, NFYC, TMEM132A, TRADD, SNF8, MEIS1, SRPRA, ST6GALNAC4, HSPA14, HAGHL, LSR, JRK, ANKRD13A, MLLT3, HSD17B14, FOXJ3, TUBA1A, ACAA1, SS18, DEGS1, TMEM243, IGSF11, RFTN2, ZBTB43, RAP2A, ZNF16, ECE2, UACA, CDK2, CA14, CD164, YAP1, GSN, BUB1B, ZNF254, ART3, AOPEP, STBD1, SLC26A2, GOLPH3L, CFL2, ZNF544, EPDR1, BST2, HAGH, TNFRSF14, MEX3D, ABCC5, PPP3CB, CXCL8, TECPR2, C5orf15, SNRPB2, TRAM2, SLC11A2, RPP38, DBN1, TUBG2, STAT3, SMARCA5, NECAP1, BZW1, CDV3, PMM1, KCTD6, TMEM8B, OTUB1, WEE1, TXNIP, GART, SLC35F2, PHYH, TATDN2, ANXA1, HDAC5, CYP27A1, GJC1, NUP160, CHD1, SNX5, HIGD1A, PPP2R1A, ARID3B, ADCY9, TMEM39A, TXNDC12, JPT2, PEX16, USP38, WDR41, GAMT, NDUFS7, MTMR6, CBLL1, FOS, H2AC6, SRRT, MAP2K6, PTBP3, HMGA1, TENT4B, KLHL8, PNRC2, OSBPL10, WDFY1, MYO19, SAT1, CNOT2, RAP2C, SRF, NGDN, PPP1R15A, CSRP2, ASPH, LAMC1, PARP12, PNLIPRP3, CYCS, SMC4, NUP54, COG2, DYRK2, SIDT2, CDCA4, CDC23, SF3A3, DUSP12, TBC1D15, TRIM4, JARID2, SMYD2, ARHGEF39, PSMB8, ZBED4, CMTM3, SNX3, FAM110A, COL16A1, CADM1, APIP, LAMA5, PPP2R5C, NLK, EXTL3, PRPF4, NISCH, COPB1, CAVIN3, PCOLCE2, EVI5, NT5E, PELO, CYB5B, ZCCHC9, TP53INP1, SLCO4A1, MYL9, CSGALNACT2, VAMP4, PCYT2, FAM177A1, ADM, ACOX2, TMEM9, SDSL, PRELP, TMED5, TAF9, ST3GAL3, ADPGK, DDAH1, CHMP2A, TGFB1I1, ZNF490, ADAM9, METAP2, COL8A1, GJB1, ISCA1, CHSY1, SERPINE2, RAB23, TNFRSF21, B3GNT5, MRGBP, IFIT2, PRMT2, LMNB1, ZCCHC3, STUB1, RAB21, DOP1B, CELSR2, OSBPL5, NFIA, FOSL1, TLN2, FIGNL1, EMC9, DLGAP4, CLIP2, CSE1L, STAT2, DPP3, ZNF586, AGFG2, ZNF451, NUCLEOLIN, PPIF, PLP1, CARD14, PHLDA1, GBP1, WDR91, NAA30, PSMB10, ATP6V1A, GBP3, NHLRC2, MED7, EFNB3, APEH, SMAD7, ZNF134, OTUD4, UNG, ATP6V0E2, MIF4GD, ZNF184, BRD3, AGPAT5, OTUD6B, PPIA, YES1, STAP2, CYB561A3, PPP2R2B, INF2, MDH1, SLC66A2, ARHGEF6, NFIB, PIGT, CLDN12, ACTG2, TRIM63, EEF1B2, NPHP4, SEMA4F, GEMIN4, FCRLA, ASPM, PRDM10, PRPS1, AKAP8, ACIN1, TDG, MOSPD3, GIMAP2, TEX2, CCDC85B, GPT2, DIXDC1, TULP4, TOM1L1, ZFAND3, PARP16, ZNF519, CAMKK2, FBXO32, TRIB1, CEBPB, MEX3C, METTL27, ATP6V0E1, ATP2B1, PGM3, CTDSP1, UNC13C, H2BC21, DEPDC1, PARD6A, PCYOX1, GNG10, SNIP1, DHX34, CEMIP2, WTAP, SLC39A3, EIF2AK3, TMEM120A, SLC4A7, ZNF282, TNFAIP3, NADSYN1, GNPTG, AGFG1, NCSTN, FEM1C, SRPX, SMIM29, MARVELD1, DICER1, IER2, SHROOM3, PAFAH1B1, RIN2, NEK2, LTA4H, KDM6A, MAP3K12, IL7R, RCHY1, MAGEF1, OLIG1, SPRED1, PEX19, MAP3K3, TIMP3, NECAB3, ELL2, PELI1, TPD52L2, BLTP2, ABRAXAS2, SGPL1, NUS1, ZNF300, PLEKHH1, LYPD1, GREB1, HELZ2, DOT1L, ARMCX5, SLC35A1, SPSB2, ELF4, ROPN1, PMP22, UROD, NXT1, HMOX1, MRPL10, CASP9, TMEM245, HNRNPA0, PRPS2, CREB3L4, RBM15, RNF144A, CRELD1, ITGA2, H2AZ2, CALB2, TUBB, BBS2, BEST1, GMNN, PRDX3, OBI1, HLA-DPA1, PPP1R18, GIPC1, UBE2V1, CSF2RA, ZNF7, ADH5, ZNF480, PUDP, PLK1, IMPA2, ZNF521, EIF4G3, DYNC1I1, GABPB2, CKAP4, KDM2A, GSDME, IL18, WDR1, BRI3BP, ISG20, UBE2E3, FKBP3, RO60, CERT1, ZNF263, SKA1, POMT1, TNFRSF10B, BTN2A1, CORO2A, H2AC8, TYRP1, HNRNPH3, PDE6D, TM7SF3, ITGB1, KANK1, PARP8, GINS2, FRMD6, ACSL4, DCBLD2, ERCC8, FOSB, FKRP, PKIG, GBA2, FRS3, MAPRE1, MOAP1, RAB3A, GALT, PUS1, MEGF10, RAF1, FBXL12, SYNJ2BP, ALG2, ALDH1B1, TNS3, SLC30A1, STK35, NIPSNAP1, DLX1, ACP6, AMPD2, SMAD5, FOXF2, FASN, TRIM2, ZNF106, BCKDHB, PHC2, SEC11C, ZFP36, IRF7, KBTBD2, PRRX1, ST3GAL5, PPAT, SUCLG2, PPP2R2A, SFXN2, SLC2A6, RAC1, KAT6A, ATXN3, ARNT2, CENPQ, COBLL1, SLC35F5, ZNF559, RCAN1, NEDD4, FSD1, WSB1, NIBAN1, SFXN5, AP1S2, VGLL4, ISG15, GALNT4, MXD4, PDE4B, MAPK8IP2, SINHCAF, ATP6V1B2, TUBB6, IFIT1, MGAM, TEAD2, DUSP4, RAB6B, SCAF4, FNBP1, FEZ1, KMT5B, MRPL47, CTR9, ZNF875, GPD1L, DAAM1, SNRK, IFI44, VAMP3, PLPP1, PCTP, PPP3R1, PCNX4, CEP76, PRKAR2B, SNX15, TMX3, SEC23B, CDK16, DCT, FBXL22, CCDC9, RUBCN, WASF1, IRF9, SH2B3, TFPI, GBA1, MCM7, SNN, KLHL15, MGME1, EGR1, TSLIG1, MAPK6, ORC2, B3GAT2, STOM, MGP, IQGAP1, TRIM37, SLC26A11, CLCN7, PIP4K2B, RAB12, LRRFIP2, SNAP23, SACM1L, RDX, ZNF503, POU3F2, DALRD3, ERRFI1, CMTM7, SMCO4, NDUFS2, SMAD3, DUSP3, ARL5A, GNG7, GPD2, NDEL1, PICK1, SLC71A1, SYNM, STRADB, CCDC59, MPP2, RPL34, RPIA, ZBED3, ZEB2, ALDH6A1, ADCY3, PRMT6, CD55, NFE2L3, TRAPPC12, RTF2, CCP110, HCFC1R1, DYNLT3, H2AJ, ATP10D, SORBS1, FAXDC2, MBNL1, CREBZF, SPRY2, SON, ASIC1, ADAM19, NUDT14, SLC25A37, LEPR, DIRAS1, ZFP91, MACROH2A1, PNMA1, ELAPOR1, NAXE, MYOF, ANKFY1, MYBL2, KLF4, EFHD2, MAP3K4, ADORA1, LZTFL1, E2F7, ASPA, ELP5, FZD6, DUSP15, SERTAD3, SCRG1, SEH1L, SERPINH1, METRN, ARHGEF26, ELF2, DHX33, MARCHF2, RPS27L, GLE1, TDRD7, ASB2, MAP1B, TWNK, NAV1, PDPK1, PPP1R13B, ASCC3, FUBP1, KIF1B, NUP153, GPR3, PAK2, HMGA2, CDK4, ZNF17, GATAD2A, EIF4EBP2, MYL6, RIPK4, SRPK2, HEYL, TMED4, CD83, SKP2, TRIM36, PTRH1, CSGALNACT1, YWHAG, GCLC, RECK, DNASE2, SPRY4, GAS2L1, SH3RF1, ZHX1, GNG12, CDC42EP2, TGFBR3, MMS22L, SLC20A2, PIK3R1, PTK2, BRWD3, DAAM2, DGKD, CELF2, GMEB1, GEMIN5, ARHGAP10, MYLK, MGAT1, DEPDC1B, RABL3, GLS, CCNK, AMOT, SLC35G1, RAB22A, VARS2, PPM1B, MESD, AHCTF1, BNIP2, BAG3, HTR2B, EXTL1, PLP2, VANGL1, BMP2K, ARL2BP, VPS33B, MIMS2, ETNK1, FDXR, PDLIM7, SREBF2, POLE3, ATG3, NAB1, HMGB3, SIRPA, GRSF1, NUP93, POLB, DDX52, MITF
Column: 1471-2164-8-168-S3.xls-FAS3-Supp_Tble_1C-Unnamed_1
Caption: of FAS on gene expression was to identify target genes modified by at least **3**  Additional file 3Genes significantly modified by FAS siRNA duplex #3 (≥1.2 or ≤0.83 fold). The fold change values represent the average from 2 replicates of FAS siRNA duplex #3 compared to non-silencing control siRNA. Significance was determined using a p-value of < 0.05, with a 1.2 fold change cutoff for both biological replicates at a given time point  Click here for file

Genes (812): TMEM9, NCOA7, BDH1, CLCN7, SPATA2, MICAL1, TNFRSF10B, DHTKD1, E2F7, FIGNL1, ABCC5, MXD4, NUP93, ENPP2, SLC35F2, AHCTF1, ZNF106, BLCAP, NRN1, SETDB2, PNLIPRP3, CSGALNACT2, ITGA5, GBA1, POM121, SNX15, HMOX1, YAP1, RPL34, MAP2, P3H1, SNRK, SRSF10, HMGA1, NDUFA1, DUSP12, ABCF3, FOXN3, CDC23, TFDP1, FHOD1, PKIG, GOLGA2, MTPN, CDK8, ITGB1BP1, MITF, PPM1B, ID1, WDFY1, GRSF1, FOSB, NUDT11, RAP2A, NUP98, EPHB4, MON1B, HMGA2, SLC26A2, EIF5A2, INTS5, GOT1, PPM1K, SLC25A28, STX18, GPR137B, FKRP, PAFAH1B1, BEST1, IDS, SDC4, NUDT14, MAPRE1, TOM1L2, SF3A3, CCP110, PPP2R5C, PDLIM7, ZNF503, PLK1, DHX15, ZDHHC8, DCP2, CYB5B, CARD10, PISD, CMAS, ASPA, EXOC6B, NPAS1, SEC23B, C10orf88, CDH19, CALB2, TP53I3, GALNT4, DDIT4, DUSP3, ID2, GNPTG, PRELP, CCDC106, CHSY1, MAGEF1, RWDD2B, UNG, GBP1, ACOX2, RAP1B, NUP42, NIPSNAP1, ACTG2, MEIS1, MARK3, DDAH1, PCTP, ZSCAN16, PIGB, ZNF586, ZFAND3, HAGH, SRPK2, FZD4, MAP1B, RAC1, DENND4B, GTPBP3, FAF2, ZNF263, COL16A1, ARV1, H2AC8, DCBLD2, SPATA7, ECE2, RCL1, FSD1, SIRPA, EVI5, SLC25A16, NFKB1, PHC2, C5orf15, FLRT3, STBD1, ATP6V0E2, ISCA1, NAP1L1, AMOT, CDK2, GALT, FKBP11, IFIT1, TM7SF3, SESN2, CASP9, ILF3, HMGB3, EIF3J, FBXO32, BAG3, CAVIN3, MAGEA1, PEX16, PARP8, TATDN2, FCRLA, CSE1L, MIF4GD, SAYSD1, LIMS1, RPS6KA5, AKTIP, SRP68, CHMP4A, LYPLAL1, CKAP4, ZNF519, DVL3, B3GAT2, SCARB2, SLC25A15, CD276, CNOT8, CCDC50, MLPH, OTUD4, ANKRD13A, IFI44, PRNP, AEBP2, CDKN1A, PIGW, TUBB6, TNFRSF21, ISG15, TIMP3, OSBPL10, RNF24, ADAM19, IER3, MGAT1, SH3RF1, CYB561A3, MYLK, MPHOSPH6, NUP35, CYBRD1, IL7R, ARHGAP18, CDK16, PDK3, PPAT, SMN2, DOCK10, NSF, TAB2, ZBTB5, HMBS, TSPAN14, DAPK3, PLPP1, UBE2V1, WDR1, LYPD1, CMTM7, RAP2C, ARID3B, KIF1B, LDLR, CDC34, DDX55, PIK3R1, CELSR2, STXBP1, ADPGK, H1-0, RDX, HACL1, ROR1, TMEM8B, YTHDF1, CDV3, IDI1, CLDN12, RRAS2, ADORA1, PRPF4, GLS, SORBS1, MYCBP, CD200, SPRY4, FKBP15, MOB3C, GAS2L1, ARMCX3, WDR91, TDG, FYCO1, SS18, ZCCHC10, DENND11, CREG1, LAMP2, BDH2, PRMT6, TRIM48, OSBPL5, TMEM120A, TXNDC12, CPNE3, TGFBR3, IMPA2, ITGB1, PUS1, DYRK2, RCHY1, H2AZ2, TPCN2, BAZ1A, CCPG1, EIF2AK3, H2AC12, SUCLG2, STX3, ITGA9, APAF1, MAML1, H2AJ, PLCD4, HSD3B7, IPPK, DEPDC1B, SMCO4, NECTIN3, GSN, ADM, ARHGEF9, RECK, HSPD1, RASSF1, H2AC6, ARHGEF39, FAM53B, GJB1, EIF4G3, JPT2, SPRED1, ZBED3, ZMYND8, SH3RF2, PALM2AKAP2, TMX3, YWHAB, NR1H2, STAP2, GTPBP8, OSTM1, ATP6V0E1, UBE2E3, SFXN5, MFAP3, RPIA, FTSJ1, JARID2, PPP3CA, NEDD4, EIF4EBP2, MCM10, SLC35F5, P2RX7, AKR1B10, INPP5F, DYNC1I1, SYNM, SLC35A1, MDC1, GIMAP2, RND3, SLC35G1, LMNB1, EEIG1, FOXJ2, KLF4, SLC10A3, TUBA1A, METAP2, CYP27A1, COG2, RBMS1, FOXF2, FOXC1, ZFYVE1, CREB3L4, ELF2, ORC6, GLRX5, NAA30, SUSD6, ITPRID2, KYNU, NUP153, C2CD5, CPNE8, AK2, SLC2A6, PPP3R1, ZNF317, METTL13, ELAPOR1, OGDH, ANXA1, MEX3D, ACADM, NIBAN1, DEGS1, ZNF544, SMIM29, ROCK2, SNCA, KPNA1, SOX4, GK, ZNF433, HACL2, SCRG1, BTG3, FCHO2, PPP1R18, FAM177A1, G3BP1, ST3GAL5, CHERP, TLN2, HTR2B, NEK2, NUP160, PUDP, DPP3, RCAN1, PMP2, ASPM, DLD, TPD52L1, TECPR2, BRF2, FRMD8, EEF1B2, MRPS6, MAP3K12, FAXDC2, AK3, LZTFL1, SQOR, DCLK2, RMC1, UHRF1, SEH1L, AADAT, SHROOM3, ATP10D, ROPN1, NAXE, NADSYN1, CXCL8, FLVCR2, C9orf40, SFXN2, CMTM4, ARRDC4, CREBZF, UBE2V2, CHMP2A, CD74, PLSCR4, ACAA1, GGPS1, SYTL2, XAF1, PPM1D, ARHGDIB, BRI3BP, RNF38, RUBCN, RAB26, EPS8, FAM120AOS, INF2, CERT1, TLCD3A, NAV2, COMMD7, ZFYVE21, CACFD1, ZNF559, BMP2K, RAVER1, UBE2Q1, WASF1, SLC20A2, ACADSB, MYO10, ARID3A, SLC25A13, MAPK1IP1L, PPP1R13B, YWHAG, CASP7, BBS2, RRM2, CFL2, ERLIN1, NGDN, MARCHF2, RAD21, MCOLN2, GOLPH3L, WEE1, EXTL1, PTP4A1, MMD, TNFAIP3, CDC42EP2, ATPAF1, MYBL2, HIF1A, CARD14, SRPX, SMAD5, CCNG1, CHD1, SINHCAF, ALG2, VAMP3, SNX3, RHOG, ICAM3, ABCE1, SYNJ2BP, LRRC8A, UBE2C, PPP3CB, MYL9, PDLIM2, ASF1B, TTC8, LEPROTL1, PLEKHH1, FEZ1, MCL1, RAB23, CDT1, PCCB, DGKD, SRPRA, PTRH1, PLK3, GGA2, IL1RAP, PCNX4, BRD3, ZFP91, ID3, RO60, CSGALNACT1, LIMK2, FOSL1, ANO3, HCFC1R1, ZBTB7A, TNFRSF14, DNAJC12, PCOLCE2, STK35, MEX3C, OTUD6B, ZNF655, IER2, MSRB1, SHLD2, CDC16, NFATC3, SLC20A1, FHOD3, PARD6A, SFXN1, VPS33A, RNF144A, IGSF11, SAT1, AKAP12, TRIB1, CRYAB, SKA1, ST6GAL1, PER2, SMARCA5, KLF9, DAAM1, PDE6D, LEPR, CCNK, MYL6, ABHD2, SNRPB2, NDUFS2, CBFB, RAB8B, RNF121, CD164, RANBP3, EXTL3, ADH5, TXNRD2, NFIA, CBX6, TRIM36, RPS27L, DCT, EFHC1, ATF4, BZW1, TMBIM6, MAP3K3, ZNF875, VANGL1, SYPL1, MSH6, NFIB, RARA, MLANA, KLHL21, RRS1, LRRC8D, TPM1, RIN2, TNFSF9, CASP2, SIRT7, SLC11A2, LAMC1, PIERCE1, MYC, SGK1, IL17RC, THBS1, PAK2, TMEM132A, TMEM39A, CIPC, SQSTM1, FEM1C, PPP4R1, ZHX1, SLC17A5, AGFG1, STX2, MOV10, CCDC85B, MAP4K2, HMGB1, CORO2A, THAP6, CDCA4, SERPINB1, TRIM23, B4GALT6, TXNIP, SRD5A1, ZFP36, ITGA2, DDX52, TRIM37, EMP3, CMTM6, PIGA, RABL3, RAB6B, TDRD7, SNX16, MIMS2, HDAC5, PNMA1, H2BC5, PEX19, SLBP, PPP2R2B, INSIG1, MARVELD1, CMTM3, UBTD1, RFTN2, CNDP2, TULP4, MTMR6, EFHD2, CCDC59, MMS22L, AZGP1, ACTR6, TMED5, DKK1, ASB2, NUS1, DENR, NFE2L3, ATG12, NAPB, PTP4A2, PSKH1, ETF1, GATAD2A, PPP2R2A, CCNE2, DLX1, ATOSB, OTUB1, H2AC25, SNTB1, ARL6IP6, SELENOF, CADM1, SEMA4B, GNG12, ZBTB22, RNF44, DNAAF2, MMUT, KCNS3, MEGF10, PROSER1, TFPI, PLP2, ZNF266, TRAM2, SLC2A8, FASN, KMT5A, NUDT16L1, CSF2RA, ANKS1A, FRMD6, ZNF12, ARNT2, FEM1A, NT5E, GEMIN4, ARL5A, MAPKAPK3, PELI1, TSPAN10, JRK, DIRAS1, OPTN, ASPH, WDR41, CYCS, FNBP1, DICER1, GEMIN5, USP6NL, TRIM2, DLG5, EMC9, CSRP2, MRGBP, SNAI2, ZCCHC3, MCEE, COPB1, KLHL8, CAST, SH2B3, TTPAL, MMP3, FZD3, GINS2, EGR1, ELF4, IFI27L2, MMP1, MYOF, M6PR, ADGRG3, STK32A, IQGAP1, ESRRA, POLE3, SLC4A7, POLB, PCGF6, PICK1, PSMB10, TWNK, SDCBP, NMRK1, SRF, FBXL12, ARMCX5, SEC11C, RAB21, HOXD13, CELF2, B4GALT4, CENPQ, DEPDC1, MARK2, LYAR, FBXL7, SERTAD3, KLF16, ARHGEF26, ABRAXAS2, N4BP1, TENT5A, CAPN3, ARFIP1, TYRP1, ARHGEF6, MAP3K4, LSM4, PHLDA2, UACA, FKBP3, IFIT2, ELL2, NT5DC3, UNC13C, RAB3A, SP110, VGLL4, ZFP36L2, NDEL1, PRKAR2B, KCTD9, PRPS1, ERCC8, HOMER1, ATXN3, SPRY2, U2SURP, OAF, SEMA4F, KLHDC3, MBNL1, KAT6A, NPHP4, DALRD3, LEF1, SGPL1, KIFC2
Column: 1471-2164-8-168-S1.xls-FAS1-Supp_Tble_1A-Unnamed_1
Caption: For each siRNA duplex only genes with a p-value ≤ 0.05 and at least **1**  Additional file 1Genes significantly modified by FAS siRNA duplex #1 (≥1.2 or ≤0.83 fold). The fold change values represent the average from 2 replicates of FAS siRNA duplex #1 compared to non-silencing control siRNA. Significance was determined using a p-value of < 0.05, with a 1.2 fold change cutoff for both biological replicates at a given time point  Click here for file

Genes (63): SPRY4, LEPR, ZNF586, SGPL1, SH3RF2, ZNF254, ID2, CREB3L4, UBE2E3, FOSB, TNFRSF10B, ID3, INSIG1, MEIS1, SP110, UBE2V1, ELF2, PAK2, SPRED1, LEPROTL1, ZNF426, PLK1, RNF144A, KLF4, MARCHF2, SPRY2, E2F7, CDC23, EGR1, ZNF35, NPAS1, ZNF559, UHRF1, NFIA, ZFP91, SRF, MKRN1, ZNF503, OLIG1, CCNG1, APAF1, STAT2, PRRX1, NFIB, WEE1, TNFRSF21, ATG12, UBE2C, FBXL12, FUBP1, ARNT2, CDCA4, NFATC3, FBXL7, CDKN1A, CSE1L, TRIM2, TRIM37, CDK2, ANXA1, FOSL1, ZNF106, ZNF267
Column: 1471-2164-8-168.nxml--Symbol
Caption: a variety of biological processes including cell proliferation, DNA replication, transcription and apoptosis (Table **1**)  Selected FAS target genes involved in proliferation/apoptosis, metabolism, transcription and protein ubiquitinationCDCA4CCNG1CDK2CDKN1APLK1SPRY2SPRY4SPRED1WEE1ANXA1APAF1CSE1LPAK2SGPL1TNFRSF10BTNFRSF21INSIG1LEPRLEPROTL1E2F7EGR1FUBP1FOSBFOSL1KLF4MEIS1NFIANFIBNFATC3PRRX1ELF2SRFSP110ZFP106ZNF267ZNF35ZNF426ZNF503ZNF539ZNF559ZNF586ZFP91ARNT2CREB3L4FLJ37970ID2ID3NPAS1OLIG1STAT2UBE2V1UBE2E3UBE2CCDC23RNF144MKRN1FBXL12FBXL7UHRF1APG12LMARCH-IISH3RF2TRIM2TRIM37

Paper: PMC1913522 (part 2 of 2)
